Paper: PMC9749198
Source: Rummagene, which extracts columns of genes from supplementary tables. Genes are given as human symbols even where the study used another organism, and not in the table's order.

Column: 12915_2022_1490_MOESM2_ESM.xlsx-Table_S4-Unnamed_6
Caption: In total, immune cells were clustered into six separate subtypes (Fig. **2**)  Additional file 2: Table S1. The information of the number of cells for each cell type. Table S2. Marker genes for each cell cluster for immune cells. Table S3. Marker genes for each cell cluster for non-immune cells. Table S4. Marker genes for each cell cluster of human stomach. Table S5. Marker genes for each cell cluster of human skin. Table S6. Differentially expressed genes and their average read counts in each cell types (adult vs. newborn groups). Table S7. The differential metabolites between newborn and adult groups (adult vs newborn). Table S8. The microbiota-dependent 38 metabolites with high co-occurrence probabilities (the inferred conditional probabilities >1) with Desulfovibrio genus. Table S9. Genes in vitamin B6 binding gene set
Genes (1600): A2M ABI3BP ACADVL ACAT1 ACO2 ACP1 ACSL1 ACSL3 ACSL4 ACTA2 ACTB ACTG1 ACTG2 ACTN4 ACTR2 ACTR3 ADA ADAM28 ADAMTS1 ADGRL4 ADH1C ADI1 ADIRF ADM AEN AFP AGR2 AGR3 AHSP AIF1 AK2 AK3 AK6 AKAP12 AKR1B10 AKR1C1 AKR1C3 AKR7A3 ALAS2 ALDH1A1 ALDH1A3 ALDH2 ALDOA ALOX5AP AMD1 ANAPC11 ANAPC16 ANKRD22 ANKRD37 ANP32B ANXA1 ANXA10 ANXA2 ANXA3 ANXA4 ANXA5 ANXA7 ANXA8 AP1S2 APLNR APLP1 APLP2 APOA1 APOD APOLD1 APP APRT AQP9 AREG ARF1 ARF4 ARFGAP3 ARFIP2 ARHGDIB ARID5B ARL1 ARL14 ARL4A ARL6IP1 ARL6IP5 ARLN ARMCX3 ARPC2 ARPC3 ASAH1 ASNS ASPH ATF3 ATF4 ATOX1 ATP13A3 ATP1A1 ATP1B1 ATP1B3 ATP2B1 ATP4A ATP4B ATP5F1A ATP5F1B ATP5F1C ATP5F1D ATP5F1E ATP5IF1 ATP5MC1 ATP5MC2 ATP5MC3 ATP5ME ATP5MF ATP5MG ATP5MJ ATP5MK ATP5PB ATP5PD ATP5PF ATP5PO ATP6AP1 ATP6V0B ATP6V0E1 ATP6V1F ATP6V1G1 ATRAID AURKAIP1 AURKB AZGP1 B2M BAG3 BAIAP2 BANF1 BASP1 BCAS2 BCL2A1 BDKRB1 BEX1 BEX2 BEX3 BEX4 BEX5 BHLHE40 BIRC3 BLOC1S1 BLVRB BOLA3 BRD2 BRI3 BRK1 BSG BTF3 BTG1 BTG2 BTG3 BUB1B C11orf58 C11orf96 C12orf57 C12orf75 C19orf33 C1QA C1QB C1QC C1R C1S C2CD4B C3 C5AR1 C7 CA2 CA9 CACYBP CALB2 CALCRL CALD1 CALM1 CALM2 CALM3 CALR CALU CAMTA1 CANX CAPN2 CARD16 CARTPT CAV1 CAVIN2 CAVIN3 CBX3 CBX4 CCDC71L CCDC80 CCKBR CCL2 CCL20 CCL21 CCL3 CCL3L3 CCL4 CCL4L2 CCL5 CCN1 CCN2 CCNB1 CCNG2 CCNH CCNI CCNL1 CCT2 CCT3 CCT4 CD151 CD163 CD164 CD24 CD34 CD36 CD44 CD46 CD47 CD52 CD53 CD55 CD59 CD63 CD69 CD7 CD74 CD79A CD81 CD82 CD83 CD9 CD93 CD99 CDC42 CDC42EP1 CDC42EP3 CDH1 CDH5 CDK1 CDK2AP2 CDK5RAP3 CDKN1A CDKN3 CEBPB CEBPG CENPW CERS2 CFAP20 CFD CFH CFI CFL1 CFLAR CHAC1 CHCHD10 CHCHD2 CHGA CHGB CHIA CHMP1B CHMP2A CHP1 CHPF CIAO2A CIRBP CISD1 CKAP4 CKB CKS1B CKS2 CLDN1 CLDN10 CLDN18 CLDN4 CLDN5 CLEC2B CLIC1 CLIC4 CLIC6 CLK1 CLPS CLTA CLU CMC2 CMTM6 CNBP CNIH1 CNN3 COA3 COL15A1 COL1A1 COL1A2 COL3A1 COL4A1 COL4A2 COL5A1 COMMD6 COPE COPS9 COTL1 COX14 COX17 COX4I1 COX5A COX5B COX6A1 COX6B1 COX6C COX7A2 COX7A2L COX7B COX7C COX8A COXFA4 COXFA4L3 CPA2 CPA3 CPE CPVL CRABP1 CRABP2 CREG1 CRELD2 CREM CRIP2 CS CSDE1 CSNK2B CST3 CST7 CSTA CSTB CTNNA1 CTSB CTSC CTSD CTSE CTSG CTSL CTSS CUTA CXCL1 CXCL12 CXCL17 CXCL2 CXCL3 CXCL6 CXCL8 CXCR4 CYB561 CYB5A CYB5R1 CYBA CYBRD1 CYC1 CYCS CYP1B1 CYP3A5 CYSTM1 CYTIP DAD1 DAP DAZAP2 DBI DCN DCXR DDAH2 DDIT3 DDIT4 DDT DDX17 DDX21 DDX3X DDX5 DECR1 DEK DEPP1 DERL2 DERL3 DHCR24 DHRS7 DIRAS3 DLD DLK1 DNAJA1 DNAJB1 DNAJB11 DNAJB4 DNAJB6 DNAJB9 DNAJC10 DNAJC15 DNASE1 DPM1 DPT DPY30 DPYSL3 DRAM1 DRAP1 DSG2 DSTN DUSP1 DUSP4 DUSP5 DUT DYNC1I2 DYNLL1 DYNLRB1 DYNLT1 ECH1 ECHS1 ECI2 ECSCR EDF1 EEF1A1 EEF1B2 EEF1D EEF1E1 EEF2 EFEMP1 EFNA1 EGR1 EGR3 EID1 EIF1 EIF1B EIF2A EIF2S2 EIF3E EIF3G EIF3H EIF3J EIF3K EIF3M EIF4A2 EIF4A3 EIF4EBP1 EIF4G2 EIF5 EIF5A EIF5B ELAPOR1 ELAVL4 ELF3 ELK3 ELOB ELOC ELOVL5 EMCN EMP1 EMP2 EMP3 ENO1 ENY2 EPAS1 EPCAM EPHX1 EPN1 EREG ERGIC1 ERGIC3 ERH ERI3 ERO1B ERP27 ERP29 ERP44 ERRFI1 ESAM ESD ESRP1 ESRRG ETF1 ETFA ETFB ETS2 ETV1 EWSR1 EZR F2RL1 FABP1 FABP4 FABP5 FADS2 FAM107B FAM162A FAM177A1 FAM3B FAU FBLN1 FCER1G FCGRT FGD4 FHL1 FIS1 FKBP11 FKBP1A FKBP2 FKBP3 FKBP4 FLII FLNB FLT1 FMO5 FMOD FN1 FNDC3B FOS FOSB FOSL2 FOXA1 FOXQ1 FPR1 FRMD4B FSTL1 FTH1 FTL FUS FXYD3 FXYD6 FYN G0S2 GABARAPL1 GABARAPL2 GADD45A GADD45B GAP43 GAPDH GATA2 GC GCSAML GDF15 GDI1 GDI2 GEM GFPT1 GFPT2 GFRA3 GFUS GHITM GHRL GJA1 GKN1 GKN2 GLA GLOD4 GLUL GMFG GMPPB GNAI2 GNAS GNG11 GNG5 GNL3 GOLGA4 GOLM1 GOT1 GPC3 GPC6 GPNMB GPR155 GPR160 GPR183 GPR65 GPRC5A GPRC5C GPT2 GPX1 GPX2 GPX3 GPX4 GSN GSTA1 GSTK1 GSTO1 GSTP1 GUK1 GYPA GYPB GYPC GZMB H1-2 H2AC6 H2AZ1 H2AZ2 H2BC11 H3-3B H4C3 HADH HADHB HAS2 HAX1 HBA1 HBA2 HBB HBG1 HBG2 HBM HBZ HCAR2 HCAR3 HDC HDLBP HEMGN HEPACAM2 HERPUD1 HES1 HID1 HIF1A HIGD1A HINT1 HLA-A HLA-B HLA-C HLA-DPA1 HLA-DPB1 HLA-DQA1 HLA-DQB1 HLA-DRA HLA-DRB1 HLA-E HM13 HMBS HMGA1 HMGB1 HMGB2 HMGB3 HMGCS1 HMGCS2 HMGN1 HMGN2 HMGN3 HMOX1 HNRNPA0 HNRNPA1 HNRNPA1L3 HNRNPA2B1 HNRNPA3 HNRNPC HNRNPD HNRNPDL HNRNPF HNRNPH1 HNRNPH3 HNRNPK HNRNPM HNRNPR HNRNPU HP HPCAL1 HPGD HPGDS HSBP1 HSP90AA1 HSP90AB1 HSP90B1 HSPA1A HSPA1B HSPA5 HSPA8 HSPA9 HSPB1 HSPB8 HSPD1 HSPE1 HSPG2 HSPH1 HYOU1 ICAM1 ID1 ID2 ID3 IDH2 IDH3B IER2 IER3 IFI16 IFI27 IFI27L2 IFI6 IFITM1 IFITM2 IFITM3 IGFBP2 IGFBP3 IGFBP4 IGFBP5 IGFBP6 IGFBP7 IGLL5 IL1A IL1B IL1R1 IL1RN IL2RG IL6 IL6ST IL7R ILF2 IMMT INHBA INSIG1 IP6K2 IRF1 IRF2BP2 ISCU ISG20 ISLR ITGA6 ITGB3BP ITLN1 ITM2A ITM2B ITM2C IVNS1ABP JCHAIN JPT1 JTB JUN JUNB JUND KCNE2 KCNQ1 KCTD12 KDELR2 KDR KGD4 KIAA1191 KIF21A KIF2C KIT KLF10 KLF2 KLF4 KLF5 KLF6 KLHDC2 KLHL21 KLK11 KLRB1 KPNA2 KRT10 KRT18 KRT19 KRT8 KTN1 KYNU LAMA4 LAMB3 LAMP1 LAMP2 LAMTOR2 LAMTOR4 LAMTOR5 LAPTM4A LAPTM5 LARP1 LARP7 LCP1 LCP2 LDHA LDHB LEPR LEPROTL1 LGALS1 LGALS3 LGALS3BP LGMN LHX5 LIF LIPF LITAF LMAN2 LMNA LMO4 LMO7 LOX LRIG1 LRPAP1 LRRC59 LSM3 LSM5 LST1 LTAP1 LTBP4 LTF LUC7L3 LUM LY6H LYVE1 LYZ MAD2L1 MADCAM1 MAF MAGED2 MAGOH MAL2 MANF MAOA MAOB MAP1B MAP1LC3B MARCKS MARCKSL1 MAT2A MATR3 MBNL2 MCL1 MCTS1 MDH1 MDH2 MDK MED10 MEDAG MEST MFAP4 MFAP5 MGP MGST1 MGST2 MGST3 MIA2 MICOS10 MICOS13 MID1IP1 MIEN1 MIF MLF2 MLLT11 MMADHC MMP2 MMRN1 MORF4L1 MORF4L2 MPC1 MPC2 MRFAP1 MRPL13 MRPL27 MRPL32 MRPL33 MRPL34 MRPL41 MRPL51 MRPL52 MRPL57 MRPS18B MRPS21 MRPS7 MS4A6A MS4A8 MSMB MSN MT-ATP6 MT-ATP8 MT-CO1 MT-CO2 MT-CO3 MT-CYB MT-ND1 MT-ND2 MT-ND3 MT-ND4 MT-ND4L MT-ND5 MT1A MT1E MT1F MT1G MT1H MT1M MT1X MT2A MTCH1 MTHFD2 MUC1 MUC5AC MUC6 MUCL3 MXD1 MYC MYDGF MYH9 MYL12A MYL12B MYL6 MYL9 MYLK MZB1 NACA NAMPT NANS NAP1L1 NARS1 NASP NBPF12 NCKAP1 NDFIP1 NDRG1 NDUFA1 NDUFA10 NDUFA11 NDUFA12 NDUFA13 NDUFA2 NDUFA3 NDUFA5 NDUFA6 NDUFA8 NDUFA9 NDUFAB1 NDUFB1 NDUFB10 NDUFB11 NDUFB2 NDUFB3 NDUFB4 NDUFB5 NDUFB6 NDUFB7 NDUFB8 NDUFB9 NDUFC1 NDUFC2 NDUFS1 NDUFS2 NDUFS3 NDUFS4 NDUFS5 NDUFS6 NDUFS7 NDUFS8 NDUFV1 NDUFV3 NEDD4L NEDD8 NFE2L2 NFIC NFKB1 NFKBIA NICOL1 NINJ1 NIPSNAP2 NME1 NNAT NNMT NNT NONO NOP10 NOP53 NOP58 NPC2 NPDC1 NPM1 NPW NQO1 NR0B2 NR1D1 NR4A1 NR4A2 NR4A3 NREP NTS NUCB2 NUCKS1 NUCLEOLIN NUDT4 NUF2 NUPR1 NUSAP1 OAT OAZ1 OCIAD1 OCIAD2 OGN OLFML3 OLR1 OS9 OSBP OST4 OSTC P4HB PABPC1 PABPC4 PACSIN2 PAFAH1B1 PAFAH1B3 PAIP2 PAM PAPOLA PARK7 PARVB PCBD1 PCBP1 PCBP2 PCLAF PCSK1N PDCD4 PDCD5 PDE4B PDHA1 PDHB PDIA2 PDIA3 PDIA4 PDIA6 PDK4 PDPN PEA15 PEBP1 PECAM1 PELI1 PENK PER1 PERP PET100 PFDN2 PFDN5 PFN1 PFN2 PGA3 PGA5 PGC PGK1 PHGR1 PHLDA1 PHPT1 PIGR PIM3 PKIB PKM PLA2G2A PLAC8 PLAC9 PLAT PLAUR PLD3 PLEK PLEKHB2 PLIN2 PLPP5 PLVAP PMM1 PMP22 PNKD PNP PNPLA8 PNRC1 POLR2I POLR2L POMP POSTN PPCS PPDPF PPFIBP2 PPIA PPIB PPIF PPP1R15A PPP2CA PRCP PRDX1 PRDX2 PRDX3 PRDX4 PRDX5 PRDX6 PRG4 PRKAR1A PRNP PROK2 PRPH PRR13 PRSS23 PRSS8 PSAP PSAT1 PSCA PSMA1 PSMA2 PSMA3 PSMA4 PSMA7 PSMB1 PSMB3 PSMB4 PSMB5 PSMB6 PSMB7 PSME1 PSME2 PTF1A PTGDS PTGES3 PTGS2 PTMA PTMS PTN PTP4A1 PTPRC PTTG1 PTTG1IP PTX3 PXMP2 QDPR RAB11A RAB1A RAB30 RAB3C RAB7A RABAC1 RABGGTB RAC1 RACGAP1 RACK1 RAD21 RAMP2 RAN RARRES2 RASD1 RBBP6 RBIS RBM25 RBM3 RBM39 RBM47 RBM8A RBMX RBP1 RBPJL RBX1 RDX REEP5 REG1A REXO2 RGS1 RGS2 RGS4 RHOA RHOB RHOC RILPL2 RNASE1 RND3 RNF181 RNF7 ROMO1 RPAIN RPL10 RPL10A RPL11 RPL12 RPL13 RPL13A RPL14 RPL15 RPL18 RPL18A RPL19 RPL21 RPL22 RPL22L1 RPL23 RPL23A RPL24 RPL26 RPL27 RPL27A RPL28 RPL29 RPL3 RPL30 RPL31 RPL32 RPL34 RPL35 RPL35A RPL36 RPL36A RPL36AL RPL37 RPL37A RPL38 RPL39 RPL4 RPL41 RPL5 RPL6 RPL7 RPL7A RPL8 RPL9 RPLP0 RPLP1 RPLP2 RPS10 RPS11 RPS12 RPS13 RPS14 RPS15 RPS15A RPS16 RPS17 RPS18 RPS19 RPS19BP1 RPS2 RPS20 RPS21 RPS23 RPS24 RPS25 RPS26 RPS27 RPS27A RPS27L RPS28 RPS29 RPS3 RPS3A RPS4X RPS4Y1 RPS5 RPS6 RPS7 RPS8 RPS9 RPSA RRBP1 RRM2 RSL24D1 RSRC2 RTN1 RTN3 RTN4 RTRAF RUNX3 RWDD1 S100A10 S100A11 S100A12 S100A13 S100A14 S100A16 S100A4 S100A6 S100A8 S100A9 S100B S100P SAMSN1 SAP18 SARAF SAT1 SCFD1 SCG3 SCG5 SCGN SCP2 SCPEP1 SDC4 SDCBP SDF2L1 SDHA SDHB SDHC SDHD SEC11A SEC11C SEC13 SEC23B SEC24D SEC31A SEC61A1 SEC61B SEC61G SEC62 SEC63 SEL1L SELE SELENBP1 SELENOK SELENOP SELENOS SELENOW SEMA3C SERF2 SERINC1 SERP1 SERPINA1 SERPINB1 SERPINB2 SERPINB6 SERPINB9 SERPINE1 SERPINF1 SERPING1 SERPINH1 SERTAD1 SESN2 SEZ6L2 SF3B2 SF3B5 SF3B6 SFN SFPQ SGK1 SH3BGRL SH3BGRL3 SH3YL1 SHMT2 SKIL SKP1 SLAMF7 SLC12A2 SLC18A2 SLC1A5 SLC25A3 SLC25A37 SLC25A39 SLC25A4 SLC25A5 SLC25A6 SLC2A3 SLC35B1 SLC38A2 SLC39A14 SLC39A7 SLC3A2 SLC4A1 SLC4A2 SLC60A1 SLC9D1 SLIRP SLPI SMC4 SMDT1 SMIM14 SMIM22 SMIM24 SMIM26 SND1 SNRPB SNRPB2 SNRPC SNRPD1 SNRPD2 SNRPD3 SNRPE SNRPF SNRPG SNRPN SNU13 SNX3 SOCS3 SOD1 SOD2 SON SOX4 SPARC SPARCL1 SPCS1 SPCS2 SPCS3 SPINK1 SPINT2 SPRY1 SPTBN1 SPTSSA SQSTM1 SRGN SRI SRP14 SRP19 SRP54 SRP9 SRPRA SRPRB SRRM2 SRSF11 SRSF2 SRSF3 SRSF5 SRSF7 SSB SSBP1 SSR1 SSR2 SSR3 SSR4 ST13 ST6GALNAC1 STARD10 STC1 STMN1 STMN2 STMN4 STOM STX12 STX5 SUB1 SUCLG1 SUCLG2 SULT1C2 SUMO1 SUMO2 SURF4 SVIP SYTL1 SYTL3 SYVN1 TAC3 TACSTD2 TAF1D TAGLN TAGLN2 TAGLN3 TAX1BP1 TBCA TBCB TCEA3 TCEAL7 TCEAL9 TCF4 TCIM TCP1 TENT5C TERF2IP TES TFF1 TFF2 TFF3 TFG TFPI TFPI2 TGFBI TGFBR2 THBD THBS1 TIMM13 TIMP1 TIMP2 TIMP3 TLE5 TM4SF1 TM4SF4 TM9SF3 TMA7 TMBIM1 TMBIM6 TMED10 TMED2 TMED3 TMED7 TMED9 TMEM125 TMEM134 TMEM141 TMEM147 TMEM14A TMEM14B TMEM14C TMEM176B TMEM205 TMEM219 TMEM230 TMEM256 TMEM258 TMEM50A TMEM59 TMEM97 TMPO TMPRSS2 TMSB10 TMSB15A TMSB4X TMT1A TNC TNF TNFAIP3 TNFAIP6 TNFAIP8 TNFRSF12A TOB1 TOMM20 TOMM7 TOP2A TPD52 TPI1 TPM1 TPM2 TPM3 TPM4 TPSAB1 TPSB2 TPT1 TRA2B TRAM1 TREM1 TRIB1 TRIB3 TRMT112 TSC22D1 TSC22D3 TSPAN1 TSPAN13 TSPAN3 TSPAN8 TSPO TSPYL2 TSTD1 TTR TUBA1A TUBA1B TUBA1C TUBB TUBB2A TUBB2B TUBB4B TUFM TUSC3 TXN TXNDC17 TXNIP TXNL1 TXNRD1 TYMS TYROBP UAP1 UBA52 UBB UBC UBE2C UBE2D3 UBE2J1 UBE2L3 UBE2N UBE2T UBE2V2 UBL3 UBL5 UBXN4 UCHL1 UCP2 UFC1 UFM1 UGDH UGP2 UPF3A UQCR10 UQCR11 UQCRB UQCRC1 UQCRC2 UQCRFS1 UQCRH UQCRQ UROD VAMP2 VAMP8 VAPA VCAM1 VCAN VCP VDAC1 VDAC2 VEGFA VIM VMP1 VPS29 VSIG1 VSIG2 VSTM2L WARS1 WDR83OS WFDC2 WSB1 WTAP XBP1 XPOT YARS1 YBX1 YPEL5 YWHAB YWHAE YWHAG YWHAQ YWHAZ ZCRB1 ZEB2 ZFAND1 ZFAND2A ZFAND3 ZFAND5 ZFP36 ZFP36L1 ZFP36L2 ZKSCAN1 ZNF331 ZNF428 ZNHIT1

Column: 12915_2022_1490_MOESM2_ESM.xlsx-Table_S6-Table_S6_Differentially_expressed_genes_and_their_average_read_count_in_each_cell_types_adult_vs_newborn_groups
Genes (529): ABCC5 ABHD11 ABRACL ACAA2 ACADS ACADSB ACAT1 ACAT2 ACHE ACO1 ACOT2 ACSL5 ADAMTSL5 ADGRG1 ADH5 ADIRF ADM AHCY AHCYL2 AHNAK AK1 AK2 AKR7A2 ALAS1 ALDH1A1 ALDH2 ALDH3B1 ALDOA ALOX5AP ANAPC11 ANGPT2 ANGPTL4 ANKRD12 ANXA2 ANXA5 ANXA8L1 AOX1 APBB2 APEH AQP5 ARID5B ARSB ASXL1 ATG4D ATP1B3 ATP5F1D ATP5ME ATP5MF ATP5MJ ATP5MK ATP5PF B2M BATF BCL2A1 BDH1 BHLHE40 BIRC2 BIRC3 BLVRB BSG BTG1 C2 CA1 CA4 CALHM6 CALM2 CALR CALY CAPG CAPN2 CAPNS1 CARD19 CAST CAT CAVIN2 CBR3 CBR4 CBS CBX4 CCDC3 CCDC80 CCL20 CCL22 CCL3 CCL4 CCL5 CCND1 CCNI CCR5 CD14 CD1E CD207 CD247 CD320 CD3E CD4 CD40LG CD44 CD5 CD52 CD6 CD69 CD82 CD8B CD9 CD99 CDC34 CDC42EP3 CDC42EP5 CDC42SE2 CDH11 CDH13 CDKN1A CDKN1C CFB CGA CHCHD10 CHI3L1 CISD1 CISD3 CITED2 CITED4 CKMT1A CLCA2 CLIC1 CLU CMBL CMC1 CNIH1 COQ10B COTL1 COX17 COX6A1 CRIP1 CRYAB CRYL1 CSF1 CST6 CSTB CTLA4 CTSH CX3CL1 CXCL14 CXCL2 CXCL3 CXCR4 CXCR6 CYB5A CYB5R3 CYC1 CYCS CYP26A1 CYP2B6 DBI DDT DDX5 DECR1 DEFB1 DEFB4A DEGS1 DENND6B DHRS3 DHRS7 DLL1 DNAJB1 DNASE1L3 DRC12 DSG3 DUSP1 DUSP6 DUT ECHDC1 ECHS1 ECM1 EGFL7 EGR1 EHD4 EIF1 EMP3 ENO1 ENO3 EPCAM ETFA ETFDH ETHE1 F2R FABP3 FABP5 FAM162A FGFBP1 FGFR2 FHL2 FIS1 FKBP2 FRYL FSCN1 FTH1 FTL FUOM FXYD5 FXYD6 FYB1 GABARAPL1 GADD45A GADD45B GADD45G GALM GAPDH GCNT2 GDI2 GGTA1 GJA1 GLIPR1 GLRX5 GLYCTK GPNMB GPR15 GPR15LG GPX1 GPX4 GSN GSTA1 GSTK1 GSTM1 GYPC GZMK H2AZ1 HADH HES1 HES2 HEXIM1 HIF1A HINT2 HMGCL HMGCS1 HMGCS2 HMOX2 HOPX HPCAL1 HSD17B13 HSD17B2 HSPA1A HSPA9 HSPB1 ID1 IFI27L2 IFITM1 IFNG IGSF8 IL17A IL17F IL1R2 IL1RN IL22 IMPA2 IMPDH1 INKA1 IQGAP2 ITGB1 ITGB3 ITM2B ITM2C JAG1 JAML KLF6 KNSTRN KRT14 KRT17 KRT19 KRT5 KRT6A KRT6B KRT9 LCP1 LDHA LDHB LGALS1 LGALS3 LGALS4 LGMN LIMA1 LMNA LPAR6 LRRFIP1 LTC4S LY96 MANF MAOA MARCKS MARCKSL1 MBD2 MCRIP2 ME1 MEIS2 MFGE8 MGST1 MGST3 MIER1 MISP3 MKNK2 MMP12 MMP2 MNMIP1 MOXD1 MPZL1 MRPL12 MSMO1 MT-ATP6 MT-ATP8 MT-CO1 MT-CO2 MT-CO3 MT-CYB MT-ND1 MT-ND2 MT-ND3 MT-ND4 MT-ND4L MT-ND5 MT-ND6 MT1E MT2A MTHFD1 MYL6 MYL9 MYLIP NAT1 NCR3 NDFIP2 NDRG1 NDUFS2 NFE2L2 NFKBIZ NIBAN1 NIPSNAP2 NKG7 NOP53 NQO2 NR1D1 NRN1 NSG1 NSMCE1 NT5E NTF3 NUB1 OCIAD2 ODC1 P2RY10 PALMD PAWR PCDHAC2 PDCL PDE6C PDGFA PDK4 PDLIM3 PEBP1 PELI1 PELO PGK1 PID1 PIH1D1 PLAC8 PLEC PLIN2 PLK2 PLP2 PLVAP POMP PPARG PPIC PRAF2 PRDM1 PRDX1 PRDX2 PRDX3 PRDX5 PRDX6 PRSS2 PRSS35 PSMB8 PSME2 PSPH PTGDS PTGER4 PTGR1 PTHLH PTK2B PTMS PTPRE PTPRR PTPRU PVR RAB13 RAB37 RAB9A RABAC1 RACK1 RADX RAMP3 RAP1A RAP2B RARRES1 RARRES2 RBBP8 RBM39 RBP2 RBP4 RBPJ RCAN1 RETN RGCC RNASE4 RND1 RNF144B RNF19A ROMO1 RPL12 RPL17 RPL18 RPL23A RPL24 RPL34 RPL36 RPL38 RPL39 RPS16 RPS28 RUNX3 S100A1 S100A10 S100A11 S100A13 S100A2 S100A4 S100A8 SCGB1C1 SCN1B SDHC SDHD SELENBP1 SELENOS SEPTIN11 SERINC1 SERPINB10 SERPINB8 SERPINE2 SERPINI1 SERTAD4 SFRP1 SH3BGRL3 SHMT1 SHMT2 SLC12A7 SLC14A1 SLC16A1 SLC1A4 SLC25A6 SLC29A1 SMARCA2 SMIM20 SNX5 SOD1 SOD2 SOX4 SPRY1 SQOR SRGN ST6GALNAC2 STAT3 STC1 STK17A STMN1 SUCLG2 SUOX TAGLN2 TAMALIN TCEA3 TGFBI THBS1 TINAGL1 TKT TMEM147 TMOD2 TMSB10 TMT1A TNF TNFAIP3 TNFSF8 TOX TPI1 TRA2B TRAF1 TRPS1 TRPV2 TSC22D1 TSPAN11 TSPAN13 TSPO TST TUBA1A TUBB TUBB4B TUBB6 TXN TXNDC17 TXNL1 UACA UBC UBE2B UGDH UGT1A1 UQCR10 UQCR11 UQCRC1 VDAC1 VIM VMP1 VWF WDR74 XDH YWHAH ZBTB48 ZFAND2A ZFAND5 ZFP36 ZFP36L2 ZMYND8 ZNF292

Column: 12915_2022_1490_MOESM2_ESM.xlsx-Table_S6-Unnamed_35
Genes (705): A2ML1 ABCG2 ABTB1 ACSL3 ACTB ACTG1 ACTR3 ADA ADAM10 ADAM15 ADM AFDN AFF1 AFF4 AHNAK2 AKAP9 AKIRIN2 ALCAM ALDOA ALPL ALYREF ANK3 ANKRD11 ANKRD12 ANKRD37 ANXA1 ANXA2 ANXA3 ANXA5 AOX1 APOA1 AQP3 ARAF ARF1 ARG1 ARGLU1 ARHGDIA ARL2 ARL4A ARL4D ARL6IP1 ARPC5 ARPC5L ASAH1 ASF1B ATF3 ATP1A1 ATP1B1 ATP1B3 ATP2B1 ATP5MC1 ATP5MC2 ATP5PB ATP6V1B1 AXL BAIAP2 BASP1 BATF3 BAZ1A BAZ2B BCAM BCAP31 BCL10 BCL2L1 BEX3 BHLHE40 BIN1 BNIP3L BRD2 BRI3 BSG BTG1 BTNL9 BUD23 BZW1 BZW2 C1QBP CA3 CACYBP CALD1 CALM1 CALM2 CALM3 CALR CAMK2N1 CARHSP1 CASTOR1 CAV1 CAVIN1 CAVIN3 CCDC190 CCN2 CCND2 CCND3 CCT3 CCT5 CCT6A CCT7 CD109 CD300LG CD302 CD320 CD44 CD48 CD63 CD81 CD86 CDH1 CDKN1A CDKN1B CDO1 CDV3 CEBPD CFH CFL1 CHD9 CHP1 CIRBP CIST1 CITED2 CITED4 CLDN1 CLDN4 CLEC12A CLEC14A CLEC3B CLEC5A CLIC1 CLTB CLU CMIP CNBP CNIH4 COL17A1 COL18A1 COL4A1 COL4A5 CORO1A CORO1C COX5A COXFA4 CP CPT1A CST3 CSTB CTDSP2 CTNNBIP1 CTSC CTSH CTSK CTSW CXCL16 CYCS CYP2C18 CYP51A1 CYSTM1 DAAM1 DAP DAPL1 DCN DDAH2 DDIT3 DDIT4 DDOST DDX5 DEK DHFR DIPK1C DIPK2A DLK2 DMRT2 DNAJA1 DNAJB1 DNMT1 DSG1 DSTN DTNBP1 DUSP1 DUSP2 DYNLL1 ECE1 ECT2 EDAR EFEMP1 EHF EID1 EIF2AK2 EIF3B EIF3E EIF3M EIF4A1 EIF4A2 EIF4B EIF4G2 EIF5A ELF5 ELOVL6 EMP1 ENDOU ENO1 EPCAM EPSTI1 ETS2 EVA1B EVL EZR F2RL2 F3 FADS3 FADS6 FAM13A FAM13C FAM167B FAM234A FBL FBLN2 FBN2 FCER1G FCGRT FDPS FKBP4 FKBP5 FNBP1 FOS FOSB FOXN3 FSTL1 FUS GABARAP GADD45A GADD45B GADD45G GALNT1 GAPDH GCAT GGTA1 GIMAP4 GLRX GLUL GMDS GNAI2 GNG11 GNG5 GOLGA4 GPI GPR183 GRN GSTM3 GSTO1 GSTT1 GTSE1 GUCY1A1 H1-2 H1-4 H2AC6 H2AJ H2AZ1 H3-3A H3-3B HEBP2 HES1 HINT1 HMGB1 HMGB2 HMGB3 HMGCR HMGCS1 HMGN1 HNRNPA1 HNRNPAB HNRNPD HNRNPDL HOOK1 HPGD HS3ST6 HSBP1 HSP90AA1 HSP90AB1 HSP90B1 HSPA5 HSPA8 HSPD1 HSPE1 HSPH1 HTRA1 HYPK ID1 ID2 ID3 IDH2 IER2 IER3 IER5L IFI27 IFI6 IFIT1 IFIT5 IFITM1 IFITM3 IFNGR1 IFRD1 IGF2 IGF2BP3 IGFBP2 IGFBP3 IGFBP4 IGFBP5 IGFBP6 IL20RA IL27RA IL2RA IL6R IL7R ILF2 IRF7 ISG15 ISYNA1 ITGB7 ITM2B ITPR2 IVL JAK1 JMJD1C JPT1 JUN JUNB JUND KANK3 KIF20B KIF5B KLF10 KLF13 KLF4 KLF5 KLF6 KLK10 KRT15 KRT4 KRT5 KRT7 KRTDAP LAMA3 LAMC1 LAMTOR4 LAPTM4B LDHA LDHB LFNG LGALS3 LGALS9 LIMD2 LMNA LMNB1 LMO1 LMO4 LRP4 LRRK2 LTB LY6D LY6E LY75 LYPD2 MACC1 MAGED2 MAL MALL MAN1A1 MANF MAP1LC3B MARCKSL1 MATR3 MCEE MCL1 MCM2 MCM3 MCM4 MCM5 MDM2 MED21 MEOX1 MESD METRNL MFAP2 MGST2 MICALL2 MICU2 MIF MORF4L2 MPP1 MPZL2 MRPL20 MRPL23 MRPL41 MT-ATP6 MT-CO2 MT-CO3 MT-CYB MTSS1 MUSTN1 MX1 MX2 MYBL2 MYC MYL12A MYL6 NASP NDUFS3 NEK6 NET1 NFKBIA NHERF2 NID2 NIFK NKTR NME2 NOP56 NOP58 NPM1 NR3C1 NR4A1 NR4A2 NREP NSD3 NSMCE4A NT5C NTRK2 NUCB2 NUCLEOLIN NUDC NUDT4 NUPR1 NXT1 OCIAD1 ODC1 OSTC P2RY6 P3H2 P4HA2 PA2G4 PABPC1 PABPN1 PACSIN2 PAFAH1B3 PAK2 PAM PARK7 PARP1 PARP9 PCLAF PCNA PCYOX1 PDGFA PDIA3 PDIA6 PDK4 PDLIM1 PER1 PERP PFKL PFN1 PGM5 PHF3 PHIP PICALM PIK3C2A PIK3R1 PIK3R2 PIM1 PIM3 PITX1 PKIB PKM PLAUR PLEKHA5 PLIN2 PLIN3 PLP2 PLPP3 PNISR PNN PNP PNRC1 POLD1 POR PPDPF PPIB PPM1G PPM1N PPP1CA PPP1R14A PPP1R15A PRDX1 PRKAR1B PRODH PRR13 PRXL2A PRXL2B PSMA2 PSMA7 PSMB10 PSMB4 PSMD7 PSME1 PTBP1 PTGES3 PTOV1 PTPN18 PTPRF RAMP2 RAN RANBP1 RAP1B RASSF9 RBBP6 RBM3 RBX1 RCAN1 REEP4 RESF1 RGS1 RGS4 RHOA RHOC RIGI RIOK3 RNASE6 RNF10 RPA3 RPL10 RPL15 RPL22L1 RPL3 RPL7A RPLP0 RPLP1 RPS12 RPS18 RPS19 RPS2 RPS24 RPS26 RPS27A RPS4X RPS4Y1 RPSA RRBP1 RRM2 RSAD2 RTP4 RTRAF S100A10 S100A11 S100A12 S100A13 S100A14 S100A16 S100A7 S100A8 S100A9 SACM1L SCAND1 SCARB1 SDR16C5 SEC14L1 SELENOF SELENOP SELPLG SEPTIN7 SERP1 SERPINB1 SERPINE2 SERTAD1 SET SF3B1 SF3B6 SFN SFPQ SGO2 SH3BGRL SH3BGRL3 SIT1 SIVA1 SLA SLC10A5 SLC15A1 SLC1A5 SLC25A5 SLC2A3 SLC4A7 SLC6A6 SLC9A3 SMAP2 SMARCA2 SMARCD2 SMCO4 SMOC2 SNAI1 SNRNP25 SNRPB SNRPD1 SNRPD2 SNRPD3 SNRPG SNX3 SOX15 SOX4 SPARC SPARCL1 SPATS2L SPINK5 SPINK9 SPINT2 SRI SRSF2 SRSF5 SRSF7 SSB SSBP4 SSR3 SSR4 STC1 STK17B STK24 STMN1 SUB1 SULT1A1 SULT2B1 SUMO2 SYTL2 TAGAP TAGLN2 TAMALIN TAX1BP1 TFPI2 TGIF1 TGM1 TIMM13 TIMM8B TIMP2 TIMP4 TM4SF1 TMED4 TMEM147 TMEM150C TMEM156 TMEM229B TMEM45B TMEM47 TMEM88 TMPRSS11A TMSB10 TMSB4X TNFRSF1A TNFSF8 TNNI2 TOMM5 TOMM6 TOP1 TOP2A TOP2B TPI1 TPM1 TPM3 TPMT TPT1 TRAPPC5 TRIR TSC22D3 TSC22D4 TSKU TUBA1A TUBA1B TUBA4A TUBB4B TUT4 TXN TXNIP U2AF1 UBA7 UBALD2 UBB UBE2C UBE2S UBL3 UCP2 UHRF1 UNC119 USP18 VASP VAV3 WASF2 WDR1 WFDC2 WIPF1 XAF1 YBX3 YWHAQ YY1 ZBTB16 ZFAND5 ZFP36 ZFP36L1 ZFP36L2 ZHX1 ZNRF1

Column: 12915_2022_1490_MOESM2_ESM.xlsx-Table_S9-Table_S9_Genes_in_vitamin_B6_binding_gene_set
Genes (53): AADAT ABAT ACCS ACCSL AGXT AGXT2 ALAS1 ALAS2 ALB CBS CSAD CTH DDC ETNPPL GAD1 GAD2 GADL1 GCAT GLDC GOT1 GOT1L1 GOT2 GPT GPT2 HDC KYAT1 KYAT3 KYNU MOCOS MTARC1 MTARC2 NFS1 OAT PDXDC1 PDXK PHYKPL PLPBP PNPO PSAT1 PYGB PYGL PYGM SDS SDSL SGPL1 SHMT1 SHMT2 SPTLC1 SPTLC2 SPTLC3 SRR TAT THNSL2
